Paper: PMC9833243
Source: Rummagene, which extracts columns of genes from supplementary tables. Genes are given as human symbols even where the study used another organism, and not in the table's order.

Column: main.nxml--Protein
Caption: between pathways, defined as a p-value <0.05, was limited to 12 pairs of proteins (**Table 1**)  Partial correlation analysis depicting proteins from the complement cascade and inflammatory pathways that were closely associatedFGF8CXCL10IL12ACCL19TNFaIL10TBK1IL1A
Genes (5): C3 C4A CCL2 CFHR5 NCR1

Column: main.nxml--Protein_1
Genes (7): CCL19 CXCL10 FGF8 IL10 IL12A IL1A TBK1
